Paper: PMC10847282
Source: Rummagene, which extracts columns of genes from supplementary tables. Genes are given as human symbols even where the study used another organism, and not in the table's order.

Column: Table5.xls-Table_S5-Unnamed_1
Genes (44): APP ATP5F1C ATP5F1D ATP5MC1 ATP5PF BACE2 BAD CALM1 CAPN2 CASP3 CASP7 COX5B COX6A1 COX6C COX7A1 COX7A2 COX7A2L COX7C FADD MAPK3 MT-CYB NAE1 NDUFA10 NDUFA5 NDUFA8 NDUFAB1 NDUFB10 NDUFB2 NDUFB3 NDUFB4 NDUFB6 NDUFB9 NDUFC1 NDUFC2 NDUFS3 NDUFS4 NDUFS5 NDUFS6 SDHC UQCR11 UQCRB UQCRC2 UQCRH UQCRQ

Column: Table6.xls-Table_S6-Unnamed_1
Genes (51): ATP5F1A ATP5F1C ATP5F1D ATP5F1E ATP5MC1 ATP5PF CASP3 COX5B COX6A1 COX6C COX7A1 COX7A2 COX7A2L COX7C HTRA2 MT-CYB MT-ND6 NDUFA10 NDUFA5 NDUFA7 NDUFA8 NDUFAB1 NDUFB10 NDUFB2 NDUFB3 NDUFB4 NDUFB5 NDUFB6 NDUFB9 NDUFC1 NDUFC2 NDUFS3 NDUFS4 NDUFS5 NDUFS6 PARK7 PINK1 PPID SDHC SLC25A4 UBB UBE2G2 UBE2J1 UBE2J2 UQCR11 UQCRB UQCRC2 UQCRH UQCRQ VDAC2 VDAC3

Column: Table7.xls-Table_S7-Unnamed_1
Genes (73): AP2B1 AP2M1 ATP5F1A ATP5F1C ATP5F1D ATP5F1E ATP5MC1 ATP5MC2 ATP5PF BAX CASP3 CLTA CLTB COX5B COX6A1 COX6C COX7A1 COX7A2 COX7A2L COX7C CREB3 CYC1 CYCS DCTN1 DCTN2 DNAL4 HDAC1 HDAC2 HIP1 IFT57 MT-CYB NDUFA10 NDUFA2 NDUFA5 NDUFA7 NDUFA8 NDUFAB1 NDUFB10 NDUFB2 NDUFB3 NDUFB4 NDUFB5 NDUFB6 NDUFB9 NDUFC1 NDUFC2 NDUFS3 NDUFS4 NDUFS5 NDUFS6 POLR2B POLR2C POLR2F POLR2G POLR2H POLR2I POLR2J POLR2K POLR2L PPID REST SDHC SLC25A4 TBPL1 TFAM TP53 UQCR11 UQCRB UQCRC2 UQCRH UQCRQ VDAC2 VDAC3

Column: Table13.xls-Table_S13-Supplementary_Table_13_The_average_expression_of_AD_GWAS_risk_genes_in_cell_clusters_of_PDR_scRNA-seq
Genes (38): ABCA7 ABI3 ACE ADAMTS1 APH1B APOE APP BAD BCKDK BIN1 CASS4 CD2AP CLNK CLU COX7A1 CR1 EED EPDR1 EPHA1 FERMT2 HLA-DQA1 IL34 INPP5D MINDY2 MS4A4A PLCG2 PTK2B SCIMP SLC24A4 SORL1 SPI1 SPPL2A TREM2 TREML2 TSPOAP1 UNC5CL USP6NL WNT3

Column: Table14.xls-Table_S14-Supplementary_Table_14_The_average_expression_of_AD_GWAS_risk_genes_in_cell_clusters_of_AD_scRNA-seq
Genes (39): ABCA7 ABI3 ACE ADAMTS1 APH1B APOE APP BAD BCKDK BIN1 CASS4 CD2AP CLNK CLU COX7A1 CR1 EED EPDR1 EPHA1 FERMT2 HLA-DQA1 IL34 INPP5D MINDY2 MS4A4A PLCG2 PTK2B SCIMP SLC24A4 SORL1 SPDYE3 SPI1 SPPL2A TREM2 TREML2 TSPOAP1 UNC5CL USP6NL WNT3
